Paper: PMC13741637
Source: Rummagene, which extracts columns of genes from supplementary tables. Genes are given as human symbols even where the study used another organism, and not in the table's order.

Column: v1.xml-Table_4-Node
Genes (10): ACTB, CLTC, ERBB3, EZR, GATA3, PTEN, SMAD4, TGFA, THBS1, YAP1
